Paper: PMC7365136
Source: Rummagene, which extracts columns of genes from supplementary tables. Genes are given as human symbols even where the study used another organism, and not in the table's order.

Column: peerj-08-9292-s017.xlsx-Sheet1-Unnamed_9
Caption: Predicted circRNAs  Click here for additional data file
Genes (15): MDN1, BRPF3, CARD8, VPS13C, TBCD, RAB31, FLNA, TBC1D2B, COL4A2, GNB5, DIP2C, LTBP2, DGKD, MYH9, SYNM

Column: peerj-08-9292-s019.xlsx-Sheet1-Unnamed_3
Caption: Predicted miRNAs  Click here for additional data file
Genes (21): DGKD, SMARCA2, RAB31, TBCD, COL4A2, BRPF3, DYNC1H1, MDN1, VPS13C, ABCA3, HERC1, SYNM, DIP2C, GNB5, LTBP2, MYH9, TBC1D2B, MCF2L2, SPEG, FLNA, CARD8

Column: peerj-08-9292-s021.xlsx-mRNA-文献报道的相关基因
Caption: Selected mRNAs  Click here for additional data file
Genes (15): BMP2, SPP1, CBFB, DLX5, IBSP, LIF, FGF2, SP7, RUNX2, BMP4, INHBA, IGF1, BGLAP, ALK, BMP7

Column: peerj-08-9292-s021.xlsx-mRNA-暂时确认的mRNA; peerj-08-9292-s021.xlsx-miRNA-mRNA-GeneSymbol; peerj-08-9292-s021.xlsx-Sheet3-GeneSymbol
Caption: Selected mRNAs  Click here for additional data file
Genes (12): NOG, INHBC, CHRD, BMP7, CBFB, ACVR1B, WNT3, WNT8B, WNT4, RUNX2, IGF1, LIF

Column: peerj-08-9292-s021.xlsx-Sheet2-Protein_Coding
Caption: Selected mRNAs  Click here for additional data file
Genes (18): WNT2B, WNT10B, WNT16, WNT9A, WNT3, WNT2, WNT6, WNT5A, WNT10A, WNT11, WNT5B, WNT8A, WNT7B, WNT4, WNT8B, WNT7A, WNT9B, WNT3A

Column: peerj-08-9292-s018.xlsx-Sheet1-genesymbol
Caption: Predicted ceRNA  Click here for additional data file
Genes (506): LIF, TNFRSF19, ARK2C, ANXA7, B4GALT6, GULP1, MOB1B, PTPRJ, ARHGAP26, STRN3, ERGIC1, SESN2, BLOC1S6, ARK2N, AAK1, EPB41L1, LUZP1, UBA6, SCN4B, FRMPD4, FAM168B, CPD, ZNF322, TRAPPC8, INO80, PBX1, CPLX1, TMPRSS2, SEMA3A, ZKSCAN1, ATP8A1, FBXO32, SNX30, RERE, IGF2R, NGF, ZNF10, PNPLA6, SNCAIP, CSNK1G3, STAM, PDS5B, HTR2A, KLF7, BACH2, FGD6, KDM2A, SLC7A11, ANO3, AARS1, PTGFR, SLC31A2, OGFOD1, ZNF609, NXPE3, TGFBR1, HCN3, ZNF879, LIN54, ZNF423, UBE2Z, UBL3, UBXN2B, CSGALNACT2, ETNK1, CSRNP2, SLITRK4, SMAD2, ATP1B4, STEAP2, VXN, XYLT1, ADAM22, VAMP1, GPR173, TMED7, ZBTB33, INTS2, ITGB8, CTDSPL2, CANX, VPS35, FNDC3B, DPY19L4, GLYR1, GFRA1, COL23A1, ZMAT2, FAM20B, TMEM167A, ATG7, HNRNPA3, CYTH3, STAC, LCOR, PAX6, CRTC1, GARRE1, SYNPO2, DLG3, SLC38A2, SSR1, MBTD1, MTF1, CCDC71, BZW1, CTNND1, BNC2, COL26A1, AGO4, JPH1, RUFY3, MMAB, KCNH7, RASAL2, EIF4EBP2, NFASC, TOR1AIP2, GPLD1, SMARCD2, CILK1, FAM174B, PLOD2, FMR1, CBFB, ULK2, ST8SIA3, RPS6KA2, CITED4, THSD4, TUB, SCAMP5, ABCC5, HIC2, BRMS1L, TMEM65, COL19A1, EPB41L5, ATP2A2, SLC30A8, NCOA7, HIF1AN, TFAP2B, USP46, ST18, LYSMD3, OSBPL3, HSF5, TLK1, MEMO1, SPTLC2, FGF9, SLC38A1, NEFM, PHC3, BEAN1, SP1, NPR3, WNT3, KLHL18, CHIC1, AEBP2, YAF2, SKIL, TET2, LIPH, ESR1, CEP170, ATP6V1A, FNIP1, SH3PXD2A, PRKD3, RAB14, SNX27, BMP7, NOVA1, NKD1, SP3, ARHGAP28, SYNJ1, STX5, TMEM255A, DAAM2, MSI2, CACHD1, ALPL, HLF, NOG, MTDH, TET1, ARL5B, ITSN1, TTC28, AP2B1, RBM39, ZNF362, MYEF2, GXYLT1, DHX33, SP6, CDIN1, STC2, EHMT1, CASP3, DCAKD, XPO4, DCUN1D4, ADNP, SENP2, ETV6, ACER3, MAP1LC3B, NR3C2, SLC35F1, PITPNM3, TBPL1, TET3, CORO2B, CACNA1D, B4GALT5, RLIM, USP9X, CRISPLD2, CCDC126, FBXO28, MED20, CTDSPL, MTCL1, ZNF644, PCSK5, CGNL1, REEP2, SLC4A5, SLC25A25, ACBD4, TXK, RABL3, UBN2, TAGLN2, KIAA0232, GAS7, RBMS2, PIKFYVE, RUNX2, SCARB1, NET1, CRAMP1, ZBTB20, CADM2, RPS6KB1, MXD1, LIMK2, ATP1B1, C6orf120, PLCL2, TRIM2, NIPSNAP1, DIAPH1, NUFIP2, NR3C1, CRACD, SOWAHA, DIPK1A, HMGCS1, AMOT, TMEM178B, EEF1AKMT2, CUL5, MIER3, TARDBP, SLC9A5, ZNF106, MEIS2, UTP14C, CDK5R1, ADD2, VAPB, SEC22A, RBPMS2, COX18, TEX2, PDE4D, HMBOX1, MYRF, EEF2K, RANBP10, SOS1, GREB1, GRB10, TMEM135, FBXL3, FAM13A, PAFAH1B2, ARRDC3, LOX, ELF4, CLCN6, INHBC, PHF21A, SYPL2, DNAJC5, CHST10, RANBP6, WDTC1, DCP2, SERPINE1, USP31, STAT5A, SCN2A, ASAP3, PHACTR2, FUBP1, TULP4, TM9SF4, KMT2A, VPS37C, EYA3, UBE2O, VTI1A, FZD4, ROBO2, KLF6, SNX15, ARG2, PHF14, BDNF, GRIP1, TMEM151B, SLC25A36, ITGA11, KIAA1549, HMGB3, FZD3, PLA2G3, CACUL1, SEC23IP, TBC1D15, PCMT1, CDK19, IFFO2, SFXN5, DPH5, USF3, ZFHX4, WNT4, CD86, CNOT6L, PPM1D, TLN2, TDG, TBC1D14, AK3, NSD2, KPNA6, GDI2, ABL2, VASH1, NOL4L, MINDY2, PLEKHA8, MAPRE1, DENND10, RPS6KA3, PPP3CB, ARHGEF38, SPSB4, AKAP13, WWC3, SLC8A1, POTEM, RNF139, ACTG1, WNT8B, PSMF1, GRAMD1B, BCORL1, RUNX3, RAP2A, PPIP5K2, TRIM67, MINAR1, MDFIC, SRGAP1, GDF6, NSUN4, SEMA6A, XKR8, CBX5, SLITRK6, FGF1, APBA1, PHF19, AMER3, HOMER1, ADAM19, ELAVL2, AMT, DGKH, DENND4B, NR5A1, GRID2, TMOD2, CCDC134, TRIM41, GNE, KAT7, NXT2, ZNF572, ENTPD7, GNPTAB, LBR, PAK3, KRAS, MBOAT2, GPR137C, TACC1, PHF6, RUBCN, DLK1, UHRF2, RMND5A, USP45, DENND5B, IGF1, SLC25A27, CHD2, CPM, NCOA1, SESTD1, SIRPA, HIPK1, SIDT1, SMIM12, NEDD4, SIM2, CHRD, CYB561D1, ELK4, KPNA3, IMPG2, NR2C2, PUM2, STK4, PLPP6, CAMK2B, LIMD2, DLG4, PGM2L1, ZNF275, TENT4B, SLC7A1, RAB33B, ANGPT2, SLC39A11, WDR37, DPP3, LYSMD2, FASLG, CNNM4, XKR6, PSD3, CHD9, RAB11FIP4, ARPC4-TTLL3, DOCK6, AHCYL1, ROBO1, MXI1, GPR26, PTPN11, EPHB1, ZC3H12C, DYRK1A, RAB8A, ZNF148, RFX3, SRSF3, DAGLA, MESP1, SLC16A2, EPM2AIP1, CREBZF, YWHAG, ITPRIPL2, CLCN3, DOCK9, MAPK10, TSPAN18, MEF2C, ACVR1B, RAP1A, PBX3, QSER1, NAA50, FSD1L, MGAT4A, PER1, TEAD1, JADE1, GPCPD1, ZXDC, ZBTB7A, GPR158, ABR, BRWD3, AFF2
